Paper: PMC10266087
Source: Rummagene, which extracts columns of genes from supplementary tables. Genes are given as human symbols even where the study used another organism, and not in the table's order.

Column: ijbsv19p2663s1.pdf-0-Unnamed_0
Caption: Supplementary figures and table  Click here for additional data file
Genes (24): RCBTB1, CCNA1, VEGFB, GAD1, PTCH1, CLIP1, LIMK2, CLDN11, FKBPL, CLDN2, PAX5, FFAR4, MYLIP, TGFA, CLDN1, CLDN3, TGFBR3, CCNG1, GPR171, SLC27A4, CASP7, SERPINB9, KCNC2, COL18A1

Column: ijbsv19p2663s1.pdf-1-MMP2
Caption: Supplementary figures and table  Click here for additional data file
Genes (16): RIT1, CTNNA1, GAD1, HDAC5, GRB14, TUBB3, ACVR1C, HSPA5, THRA, COL4A1, SLC25A31, CD40, AIRE, FGF22, ATP5PD, CALR
